Paper: PMC8626465 (part 3 of 5)
Source: Rummagene, which extracts columns of genes from supplementary tables. Genes are given as human symbols even where the study used another organism, and not in the table's order.

Column: 41598_2021_2463_MOESM5_ESM.xlsx-DMR_LTNP-Unnamed_2
Caption: the lowest number. Out of the 11,299 DMR, virologic failures and EC accounted for **4**  Supplementary Information 5
Genes (1012): WIPI1, CCR5, TAS2R5, NID2, CCDC86, MAPK8IP2, PFKFB3, TRAPPC3, CFAP99, CCN1, EPHB3, PROKR2, KCNV1, STK10, SPATA19, ZC3H12D, MAN2B2, BRD2, SCG2, TXNDC15, TRIM40, OR2T1, EPHX2, AIFM2, EDDM3B, MTUS1, SLC12A5, BAHCC1, TMOD1, PHACTR4, UBE2B, GALK2, TREX1, CREB5, CYRIA, NKAIN4, KIF1A, SLC39A12, MUC22, KSR2, PCSK6, LDB2, FCAMR, DUSP8, CYTH2, MAP3K6, TRPV2, CACNA2D1, TMC1, NFASC, NCEH1, ERCC5, STK32B, NPEPL1, CDCP1, ANK1, PTGR3, ZNF333, VGLL4, KLF15, COL1A1, RASSF2, ANK2, AGAP3, MOB3B, FSIP1, SLIT3, SH3TC2, ATXN1, HORMAD1, MAPRE3, SLC20A2, ACSL1, NDST1, GABBR2, CRISPLD1, IGHMBP2, AUTS2, POU6F2, LARP1, TRIO, PPP2R5D, SLAIN1, EGLN3, IL2RB, CDSN, USP24, GRM4, C19orf12, BEND7, EHBP1L1, OTOG, QTRT1, PLXNA2, NCAM1, RAI14, TNFRSF14, DNAH5, CERK, ATXN7L1, SPATA18, SLC35E4, CALCB, XPC, DPP4, TGFBR1, DLG4, PLOD2, NAV1, C4BPB, RUNX1, HDAC4, VWA5B2, HEXB, SEC16B, TAGLN3, SPEM1, SFXN1, EDN1, MIIP, PAK1, MUC21, UTS2B, S100A7, CSF2RA, TMEM176B, AMZ1, ZDHHC14, ZNF549, STK36, CYP4B1, AP3B1, MED10, DNAH10, KCNIP3, IRF2BP1, NMNAT3, MORC4, ENDOV, CDH8, POU2F3, MYO18A, TFCP2L1, SMG6, DAGLB, XYLB, STAC2, APOA4, SORCS1, HACD3, LCE1F, ZBTB17, LRRN3, SIK3, DIS3L2, PSMB9, OR2L3, CYP2D6, RANBP3L, ADHFE1, HMGCLL1, PLD6, TNMD, DCST2, FANK1, FREM3, ACCS, XRCC2, SMIM20, ZFP2, CAPN8, ACTC1, UBP1, ADCY2, SLC9A2, MDM4, KAT5, CHST13, OR10G2, FARP2, KRTAP13-4, PDHA1, EIF5, SYBU, RPL3, PCSK5, CELSR3, OR8G1, ZNF385B, PRKG1, ODF1, ADGRB1, CELF4, HOXA3, IL1R1, RCOR3, NT5C1A, GLI2, C1QTNF12, UGT1A4, PGF, ZNF76, PAK2, LCTL, PPIA, TENM4, NSG2, TEX44, RPP38, YJEFN3, KALRN, PLSCR2, DENND3, NSG1, DENND2D, TNS1, GCNT4, TBC1D16, KLHL31, EFR3B, PNPLA1, CA1, PABPC4, ATPAF1, GPBP1L1, NAMPT, P2RY6, TMC5, OR5D18, WNT2B, ZC2HC1B, MAP3K21, KCNN3, IL22, GSN, DENND2B, PID1, ETV5, MTARC1, TCERG1, CRB2, SLCO1C1, RPS9, LRRK1, NME9, LYG2, ABCC3, CTLA4, OR14A2, VXN, HERC2, GC, CCDC6, BNIP5, KITLG, PDE6B, CYP3A5, CIMIP2C, SEMA5A, PIK3R6, GSTO2, DAB2IP, ZNF385D, FN1, CDH16, NABP1, TOGARAM2, RNF220, FRMD4B, TENM2, C1orf116, KCNMB3, RCCD1, RGS14, SPEM2, ENPEP, PPFIA1, RCAN2, PPP1R1C, CENPC, CLEC19A, KRT85, FXR1, PLXNA1, FZD2, ASS1, RTN4IP1, FHAD1, CDC42SE2, PSMC3, NAV2, CNKSR1, GPR183, SLC60A1, CHKB, BHMT2, NCF4, SYNGAP1, KIAA1217, TM4SF20, CPLX4, DACT1, ISG20, TRPC7, FGFBP2, SOD2, RAB36, CFLAR, LAYN, FGF23, CFAP97D2, PPP1R2C, IL25, TMCO4, CHRD, RPS4X, MINDY1, CDH23, CUL9, DCSTAMP, SP3, KIF2A, CACNA2D4, RSPO3, PTK2B, EPHA2, SLC44A4, KCNMB4, DGKK, ANKRD66, NTNG1, DPYS, DRC11, FIBIN, SLC7A13, HK1, DNAH17, CDH18, TRAF3, ME1, THOC2, OTOR, MRAP2, MYOM2, TNNT2, TEKT3, IGFBPL1, CATSPER4, SMARCD3, LCE1C, PKHD1L1, ATP8B1, VWA3B, HAGH, EPHB1, EPAS1, ADGRA2, KCNIP1, TGFA, LAMB4, AP2A2, LPGAT1, ADAM9, PPP2R2C, RPA1, MMP8, ABLIM1, APOA5, HDDC2, TREM2, FBXO42, MS4A10, CIITA, COL11A2, NRCAM, CDK14, MBL2, PMP22, KIAA2012, CLU, TCP11, NLRC5, RNPC3, HLA-DQA1, HHLA2, CLDN16, DEFB1, KCNK9, CWF19L1, NECAB1, FOXO3, BUB1B, MDGA1, FCHSD1, ITIH5, RXRA, PRRT3, FGFR3, STK40, GRAMD1B, SOBP, SPATA13, KLHL30, CYP24A1, MEPE, EIF3E, THSD7A, FGF1, TMEM40, GRID2, SHMT2, OR52N2, SARDH, C16orf89, SATB1, SLC5A6, MYL10, FAAH, ABCA13, IFT27, SMYD3, MCTP2, STPG1, ELN, PHLDB2, FRMD4A, STUM, OSBPL10, LRMDA, IL36G, CC2D2A, FBXO31, CNPY4, CCNL1, ZNF516, JAK3, CDK11A, CBLL2, KRT83, CCDC47, BCKDK, SLC2A1, AKR1C1, MKKS, SNTG2, TMX3, SPZ1, OR10X1, HLA-DQB1, GPR55, ATP6V1B1, ADAM33, VWA5A, COPG1, ERICH5, SLC24A4, OSTCP2, KIT, BRPF3, GRIP1, ARHGEF10L, SPMAP2L, TMEM247, ABLIM2, DAB1, NOS1AP, TRIM8, AACS, ADGRB2, MROH7, DDC, PGR, CLDN4, CREM, STAT6, LECT2, TLN2, NCAN, VIPR1, BCAR1, OR10R2, CAPN14, RERG, SBSPON, PLCH2, SPEF2, BAG3, AOAH, ATP5MC3, ANKRD2, C4orf51, GPER1, CTNNA1, PUS10, OAZ2, CHRNA2, TRIM31, SLAMF8, GTPBP4, TMCO5A, GAS7, ZNF217, KDR, NPR3, AMER3, ADAMTS8, VAT1L, SLC22A7, OCLN, SH3BP5L, ADGRV1, RAF1, TMBIM1, GPR35, AKAP12, ZFHX3, PHTF1, ADAMTS14, COL14A1, PDE11A, GSDMC, SNAP47, MBNL2, SH3BP4, DCP1A, CACNB2, RDM1, DYNC1I1, IGF1R, WDR46, BRF2, GPAM, UBR3, CUL3, ERBB3, SORBS3, MCC, SHH, POLR1E, TMEM200A, SLC6A13, CAPN2, OFD1, PAX9, GZMH, UGT2A1, SPG21, UBE2S, MYO1B, RGS6, CLCN4, F3, ISX, BRD1, INSC, ABCC12, RGS13, MAML3, SLC22A5, PINK1, SEMA3D, GREB1, PDIA6, IGSF5, DYRK4, SLC26A9, OR2H2, PDGFC, OR2T3, C9orf78, ADGRG2, HCRTR1, CCR3, PLD4, IFFO2, CDC5L, HIF3A, MYOC, MACF1, PAG1, COL5A1, OSBPL6, C20orf204, SH3RF2, EBF1, NANOG, EBF4, KDM3B, LHCGR, AGAP1, SDK2, FADS2, SLC25A30, ZBTB35, AOX1, NOS3, AGPAT2, MGAM2, ASB18, FLNA, LIFR, FGFBP1, PACSIN2, KCNN2, TEKT5, CHCHD6, RAET1E, SLC22A23, STK25, NTN1, WNT5B, BTBD7, UBQLN3, KCNQ1, ADGRD1, SH2D2A, SRXN1, ASAP3, EGFR, WASF3, GRAMD4, BBS1, DST, ATF7IP, TAP1, CLDN24, LPCAT1, SYNJ1, KCNB1, CASP7, EIF5B, INPP4B, TRAF2, MYOF, ATRNL1, HLA-DRA, GCLC, ZNF146, CYP4A11, ITPR3, FMN2, SLC17A3, PADI2, RAPGEF4, USP37, PDE10A, ENTPD8, AJUBA, TMC6, CLXN, COL23A1, RHBDF1, KRABD3, KRT6A, RNF32, FILIP1, DLX4, CIBAR2, CHST15, REN, NQO2, TDRD1, MGAT5B, EML1, C6, PLCG2, GDPD4, EFHB, HDAC11, TBX21, PADI4, WSB2, GP2, BTNL8, GEM, TMEM272, CFAP97D1, ARSG, TMED7-TICAM2, TMEM132B, HYDIN, PAX5, H3C2, TRPM1, KCNAB2, OPN4, RPS8, OR6B3, CLEC16A, MAP4K4, CELA2A, PPFIBP2, TBX20, BOD1L1, SERINC5, TNIP2, ADRB3, DDRGK1, CYTIP, NASP, DEUP1, IGSF3, RAB27B, CAMK2B, KIF1B, MUC12, KCNH7, CD276, ADGRF1, LEMD1, LRP1B, CAV3, HK3, C2CD3, CCM2, SUMF1, SCHIP1, GUCY1B1, TEX13B, MYH7B, PPM1H, CD8A, CCAR2, NRG1, RFFL, PUF60, GALNT15, CTDP1, PPP2R2A, SHANK2, F11R, PDZD2, TTN, AXDND1, BCL11A, RSPO1, UCMA, ROR2, DLGAP5, NRP2, PCMTD2, RWDD4, DDO, FSTL4, RET, GPR156, DUOX2, EPB41L2, PDE4B, SERINC2, DCAF8, EPHA1, FAM9A, RAB35, LSAMP, PRUNE2, N4BP2L1, ART3, KRTAP4-3, CRIP2, CRHR2, ZFHX2, PROK1, CARS2, PRKD1, UBL4B, PDHX, ITGAL, GDF7, CNTNAP2, PI3, ANXA10, IQSEC1, SUN3, STMN2, RPH3AL, RARA, KCNB2, CBFA2T3, MICALL2, PODN, RNF212B, SURF4, NBL1, ACOX3, FAM110B, ZFAT, CHRNA5, ATP8B4, ANK3, TGFBI, SOX5, HTR3B, STK17B, CORO2B, REEP3, NDRG2, LRRC4B, HOGA1, KCNK17, KANSL1, GPX6, PAXX, ARHGAP39, ARNT2, FGF16, TIGIT, FLOT1, PLA2G7, DTX4, TMSB10, LHX3, XRRA1, SHISA9, SOST, POLE, CPED1, RNF130, DYSF, EED, IQANK1, LRTM1, CADM1, YEATS2, TSPAN18, WDR64, GAL3ST1, ADCY5, LPP, SLC25A27, IAPP, TRIM50, PMPCA, MCF2L, RHOU, PRND, CHI3L1, KLHL6, FAM13C, FBP1, NINJ2, FBLN2, EPHB2, LAG3, TMEM161B, SYT8, SLC52A3, ZSWIM2, ADAMTSL2, SLC17A9, CPNE6, SDK1, RPTN, ANO1, FRAS1, ADGRA1, CLIP2, NOP14, CPQ, PRAME, HTR3D, FPR2, FECH, NCKAP5L, TRPS1, IPO8, PDZRN3, CADPS, LRRFIP1, MRPL1, RBPMS, XYLT1, ARSL, MYL3, KLF12, ERAS, PTH1R, PLXDC2, LAMA4, PRDM16, OR52P1, GPC5, ADAM12, MUC5B, OR6B1, SYNPO2, ZKSCAN1, GPATCH2, ZGRF1, DNMBP, TCF12, PPP1R17, IGSF23, EXOC4, CA12, QPCT, NEDD4L, DLG2, SCNN1A, CDKL1, SLC6A3, ANKDD1A, MATN2, ZNF316, ANKMY1, COLGALT2, CSAD, NAP1L5, SLC7A11, RPL17, CARS1, AKT2, PTPRF, UBTF, PLXND1, OLR1, NFIB, WDR37, DNAJC6, STMN1, TSPAN1, ZEB2, PTAFR, ADPRH, SOX6, RAB32, OR10K1, FHL3, PIMREG, LARGE1, BAALC, SERPING1, ACAA2, RPTOR, CLEC5A, WAPL, RNF217, LRP2, REPIN1, ALCAM, TMEM177, FAM149B1, BOK, CYP1A2, KRTAP19-8, FOXL1, CKMT2, PKD1L1, PRKCB, NKG7, CRYBB2, KCNE3, MICA, VAPB, ADAP2, SEPTIN12, GALNT13, CPXM2, MARCKSL1, POLG, MT1X, WFDC13, CD81, GALNTL5, MAST2, LSP1, B3GALNT2, CCDC136, PLA2G5, PDE1A, SLCO5A1, PARP4, ALDH8A1, SIVA1, SLC66A1, ZNF773, IL17RB, CYP11B1, PSD3, MGLL, TCF4, FAM167A, OR52B4, WNT7B, MAN1C1, P2RX6, CTDSPL, RRBP1, OR56B1, GAPVD1, PKM, MYOCD, BMPER, MS4A3, OR2W3, SFRP1, EXOC3, DOK2, VPS8, SLC9C2, ACOT12, WNT8A, DIP2C, KCTD21, SH3PXD2A, MYO10, LUZP2, MYOZ3, KDM4C, UVRAG, BTN2A2, TRIM29

Column: 41598_2021_2463_MOESM5_ESM.xlsx-DR_VR-Unnamed_1
Caption: the lowest number. Out of the 11,299 DMR, virologic failures and EC accounted for **4**  Supplementary Information 5
Genes (559): LARS2, TAS2R16, TRIM23, HDHD5, CRISPLD1, GJA3, LYPD5, RASSF4, SKA1, LGALS7, CHLSN, UXS1, STK25, MAD1L1, PFKFB3, ERBB3, PPFIA3, SYNDIG1L, CHRM4, DEFB1, BRSK2, PPP1R14C, ITPKB, LMNB2, KCNK1, RNASEH1, FBXO3, CCDC171, RASAL1, CYB5R3, CLRN3, SERTM1, ZNF516, CELF4, DCSTAMP, PADI3, SH3PXD2B, PTRHD1, GBX2, ENDOV, MRPL34, SORBS2, LGALS8, METTL8, LSP1, SPECC1, IPO8, NOS3, MOB3C, PIK3R6, CYP11B1, FBP1, OR2A2, NKAP, NUCKS1, PGAP6, UXT, RASSF2, FOSL2, PRSS50, IL17RB, RASA3, TNS1, NRP1, RNFT1, GUCY1B1, INPP4B, SERPINB12, CEMIP, KCTD15, CCM2, CPXM2, CDK11A, QTRT1, FLOT1, SNX31, MUC16, IL22, ABCG2, WDFY4, TRIM31, PINK1, CASQ1, KCNH7, NLRC5, DIP2C, CAPN8, SOWAHD, CASP7, TNFSF13B, PAK1, EIF3E, NFIA, ELP2, SLC26A1, LANCL2, DTX4, PITRM1, MB21D2, WASHC4, MAPK15, GAL, ALMS1, PLEKHB1, BTNL8, ATXN7L1, HIVEP2, IFNK, GPR135, SATB1, SYNPO, PDE1A, MICALL1, MXRA7, PHC2, TNN, CACNA1S, ACTN1, GFPT2, RORA, STAC2, FSTL4, CARD10, PRRT3, CARS2, TMBIM1, IGHMBP2, SARAF, WNT2B, SCARB1, DDI2, TTF2, ERAP2, SLC25A1, PDLIM4, WDR46, KNL1, JAK1, LSAMP, MBIP, CFLAR, LARP1, CLDN16, KRT85, UHRF2, SPRYD4, MED29, ATP8B2, RABGAP1, THRA, NCALD, RSU1, OR6B3, GLI2, PDE10A, FMOD, CHSY3, MEP1A, SYBU, TMEM132A, LIFR, DCANP1, P2RY6, DGKB, KAZALD1, ELF2, SERPINI1, TBC1D16, CDSN, CPB2, LGR6, SLC37A1, L3MBTL1, CAV3, GOLGA3, SMAD6, DACT1, DTX1, CCDC175, MTSS1, OR2B11, PLPPR1, ZNF783, SEPTIN9, WASF3, SORL1, MIMS2, CPAMD8, EED, UST, SLAMF8, XRCC5, BBS7, MICA, TGFBI, ETS2, SLC41A2, RAI1, LPP, ADAMTS14, STIM2, BTNL9, WAPL, SLC25A27, TSPAN9, TMEM177, UGT1A6, RHBDD1, TNFRSF11A, LRRC4B, AHCYL2, VGLL4, HMGCLL1, AMPD2, SLC25A43, AVPI1, FEM1B, LMF1, NAV1, MKS1, GMNN, CFAP65, DNAJB6, GABRR2, MXD3, GTPBP4, MYOZ3, PRKAR2B, CYFIP1, TBC1D1, PLXNA4, RGS14, MYO1B, VXN, SLC24A4, TMPRSS7, BCOR, CYP4F8, LEFTY1, PIEZO1, SPTBN4, TMEM255A, HIPK2, C9, TRPV2, PMEPA1, CPS1, RNF123, TTN, HLA-DPA1, PDP1, UBR3, MAGI2, SLC9C1, LOC400499, IGFL1, TNNT3, SLC20A2, KCNMA1, MRPL3, TTC3, LRRFIP1, SYNJ1, CAPN2, ZEB2, PTK2B, CHRNB3, ABI3BP, TTLL3, PHGDH, KATNAL2, GPAM, DARS1, AIM2, ZC3HAV1, SLC7A13, INPP4A, MS4A7, GABRA6, DNAJB12, CHRNE, TMEFF1, DPYS, LYST, MRPL16, BACE2, GUCY2C, UTS2B, GREM1, TMEM132B, SLC44A4, NCF4, HDDC2, DYSF, CDK16, EIF5B, ZNF76, PNMA5, MCC, RIMS1, KDELR2, CUL3, IFITM3, PSMD10, LETMD1, FTCD, BTN2A2, TNNT2, PDLIM7, SLC9A3, LYG2, CSMD2, DPYSL5, KCNK9, KRT4, SIRPG, MYLK2, SOHLH2, ARRDC1, ATF7IP, MX1, TAP1, OR10R2, SEPTIN8, LASP1, PAK2, CWF19L1, HHLA2, PSMB1, THSD7A, RRM2, GSTM5, CDK18, FER1L6, RALB, TSC1, ZNF365, ELFN1, RNPC3, ADRA2A, GPR55, CEP128, NRG1, CDKN2AIP, ARHGAP6, RANBP3L, SPMAP2L, ZFAT, SOST, SLC2A9, TEKT3, JCAD, TBX21, HIVEP1, RAB11FIP1, PAX9, GPBAR1, AP3B1, PSORS1C1, PDGFRB, DLGAP5, SMARCA2, LMO7, IGFBPL1, MEGF10, CLINT1, TAS2R5, DDOST, CHST12, FARP1, DUS4L, BMPER, RNF213, AKAP13, NFIB, NCAN, ALDH1A2, KCNMB4, FAM167A, TBX20, TRMT44, CLEC3A, AKAP10, NEIL3, ADAM12, LZTR1, ALCAM, HPD, ETS1, ABLIM1, PARD3B, VPS54, CLEC5A, PUS10, SLC22A16, RIOX2, DAB1, BLMH, PCSK6, NOM1, SV2B, SH2D2A, TDP2, PTPN23, CTNNA1, SLC24A1, KCND3, PLP1, SPMIP5, MAP3K21, AP3S2, MRPL40, RASGRP3, GNAZ, PIM2, ACVRL1, NDRG1, SERPINE2, ADCY2, AKT2, MS4A3, ZBTB43, RIN2, CNFN, HMCN2, TMEM131L, CD27, MYOZ1, FHOD3, PRKCI, PDXK, ASMT, CBFA2T3, NCEH1, LCP2, HINT1, PACSIN2, ITIH4, TGFBR1, RSPO3, MRPL1, B3GALNT2, SPEM2, CADM1, OLR1, TMEM163, PKHD1L1, SLC43A2, SPTLC2, ARHGEF16, C12orf42, RBPMS, EBF4, ATP2B2, PTPRN2, ATP6V1B1, PPP2R5D, ZBTB17, PRUNE2, AP2A2, PPFIA4, COL1A1, MICALL2, CCDC86, LMO4, ARHGEF38, NOTUM, FCRLB, ZNF385A, C5orf58, GALNT15, SYTL3, PRR14L, ANKMY1, WNT5B, S1PR5, BAIAP2L1, MYO5A, XRRA1, OR10K1, ZSWIM2, CALD1, ANKDD1A, ANXA10, SLC7A5, TRPS1, LDHA, MEGF8, PDIA6, PLCH1, NEURL3, STK32C, DDR1, TNR, TRIM2, EYA4, VBP1, PSMD1, RPTN, C1orf87, CTSE, IFNW1, TMEM182, SHROOM3, CLTCL1, PADI4, MMP8, SNAP47, COL22A1, EPSTI1, LARGE1, SHISA7, UBP1, NPR3, INTS9, LPIN2, NLGN2, MTHFD1L, MUC21, DOCK1, HDX, MYO18A, MDM4, PIWIL1, IGF2BP2, ACAA2, CAPN11, FASTKD4, NOS1AP, KHDC1, MRPS15, LITAF, SLC6A18, MECR, GALK2, KLHL27, DAGLB, IFFO1, PTTG1IP, AOAH, SCNN1A, MICAL2, FECH, DRC11, SP100, PHB1, MUS81, SLC22A7, XXYLT1, SEMA6A, ABLIM2, TMEM200A, MLPH, PLEKHM3, BUD23, VAV2, NINJ2, ABCD3, KRI1

Column: 41598_2021_2463_MOESM5_ESM.xlsx-DR_VR-Unnamed_2
Caption: the lowest number. Out of the 11,299 DMR, virologic failures and EC accounted for **4**  Supplementary Information 5
Genes (561): B3GALNT2, MEGF8, NRP1, SLC24A4, ADAM12, P2RY6, MBIP, MUC16, GUCY1B1, TNNT3, SPEM2, KCNMB4, LPIN2, SNX31, XRCC5, PDIA6, LARS2, NOS3, CLINT1, C12orf42, AKAP13, PADI3, ZNF76, C9, PACSIN2, HDX, ABLIM1, CTSE, ETS1, GPBAR1, OR2A2, DTX4, KCNK9, UST, MS4A3, ZFAT, GAL, PPP1R14C, RRM2, SEPTIN8, CHST12, ZC3HAV1, TGFBI, VBP1, DIP2C, GTPBP4, ELP2, CELF4, PITRM1, FBXO3, DNAJB6, LMNB2, PRRT3, PLPPR1, FASTKD4, WASHC4, PTPN23, PPFIA4, XXYLT1, CYB5R3, MAP3K21, RANBP3L, AKAP10, FTCD, SEMA6A, MICA, CLEC3A, TTF2, FBP1, HDDC2, AP3S2, MRPL16, ACVRL1, PPP2R5D, FCRLB, GALNT15, TBC1D1, SPTLC2, GNAZ, ALMS1, MEGF10, PRKAR2B, ZBTB43, GUCY2C, ITPKB, LIFR, ANXA10, SLC7A5, PRSS50, TMEM177, SATB1, LZTR1, CPB2, TRMT44, IGFL1, DTX1, DAB1, UXS1, LYPD5, SCNN1A, MUC21, IL22, ADCY2, ETS2, SLC22A16, SLC25A43, AHCYL2, KCNK1, IPO8, RNF213, CADM1, ENDOV, TNFSF13B, CASP7, DLGAP5, NEIL3, CHSY3, PCSK6, SERTM1, MRPL40, WNT2B, BAIAP2L1, CDK11A, STIM2, SORL1, SLC26A1, CASQ1, GPR55, PTPRN2, PTK2B, ELFN1, KLHL27, MYO5A, SHISA7, ZSWIM2, RPTN, SNAP47, TAS2R16, CALD1, NOM1, ABLIM2, CHLSN, SPRYD4, RGS14, ERAP2, PARD3B, GABRA6, CPXM2, KCNH7, AVPI1, ABCD3, AP3B1, LANCL2, WDFY4, PDE1A, DNAJB12, NINJ2, CFLAR, OLR1, HMCN2, LRRFIP1, LMF1, NCALD, CDK18, SH2D2A, METTL8, FMOD, TRPV2, OR10K1, TNN, MUS81, MCC, DDI2, ADAMTS14, MICALL2, CNFN, GJA3, PMEPA1, KRT4, PDGFRB, MTSS1, PSORS1C1, GOLGA3, EYA4, CEMIP, CCM2, TNNT2, NUCKS1, HPD, INTS9, MYLK2, NEURL3, ANKDD1A, BMPER, RAI1, PIEZO1, TDP2, GALK2, TRIM31, NOS1AP, NRG1, SERPINB12, PAK2, AIM2, NAV1, SOST, SLC6A18, ATP8B2, TMEM182, CD27, MYO1B, SLC7A13, BUD23, SMAD6, TRIM2, LETMD1, LMO7, MYO18A, RASSF4, CCDC175, PDP1, GPR135, ZNF385A, INPP4B, UTS2B, ARHGEF16, CYFIP1, CAV3, BRSK2, RHBDD1, ITIH4, NKAP, LGALS7, NFIA, LMO4, ZEB2, AKT2, C1orf87, LASP1, TNS1, LSAMP, CSMD2, CHRNE, HINT1, LRRC4B, MAD1L1, CLTCL1, CRISPLD1, PHGDH, KATNAL2, STAC2, SYBU, SPTBN4, LEFTY1, ELF2, TMEFF1, IFFO1, PRR14L, PADI4, UHRF2, CYP11B1, NDRG1, PDLIM4, SYNJ1, SLC24A1, BLMH, DPYS, SARAF, ALDH1A2, RORA, SKA1, PRUNE2, CUL3, KRT85, SLC41A2, MXRA7, RBPMS, PLEKHB1, LCP2, HLA-DPA1, TMEM132B, NBL1, HIVEP2, ARRDC1, CDKN2AIP, MAGI2, DACT1, PNMA5, PFKFB3, MTHFD1L, TTN, MLPH, CHRNB3, KCND3, RAB11FIP1, C5orf58, VGLL4, ZNF516, MED29, GPAM, NLRC5, TMPRSS7, PGAP6, CEP128, RALB, PDXK, LGALS8, ZBTB17, BBS7, SPECC1, SERPINE2, RABGAP1, DDR1, SYNPO, LARP1, ANKMY1, STK32C, CPS1, UBP1, TMEM200A, CARS2, AP2A2, KNL1, TMEM255A, SMARCA2, TBX20, ATF7IP, SYNDIG1L, PINK1, PLP1, TAS2R5, CPAMD8, PSMD1, XRRA1, PUS10, PSMB1, DYSF, EPSTI1, RASA3, SP100, GMNN, PIK3R6, EBF4, SHROOM3, VAV2, IGFBPL1, ZNF365, GSTM5, PAX9, IFITM3, S1PR5, TNR, RIOX2, LYG2, WASF3, DGKB, DOCK1, DCANP1, SLC2A9, TSC1, WNT5B, LDHA, RASSF2, PHB1, PKHD1L1, OR6B3, NFIB, MOB3C, PDLIM7, MX1, WDR46, TNFRSF11A, MRPL3, SLC25A27, MYOZ1, SH3PXD2B, MMP8, SV2B, NCAN, CWF19L1, HYDIN, BTNL8, UXT, KAZALD1, MDM4, SLC9C1, SLC9A3, MYOZ3, TMEM163, RASGRP3, MS4A7, SEPTIN9, PAK1, OR2B11, SYTL3, DARS1, TTLL3, INPP4A, TBX21, PIWIL1, IGHMBP2, FECH, MRPL1, IFNK, NOTUM, SLC37A1, SLAMF8, ATP6V1B1, KHDC1, DAGLB, CCDC86, GREM1, GFPT2, TRPS1, L3MBTL1, SLC22A7, ATP2B2, MECR, SLC20A2, VPS54, NPEPL1, FAM167A, PLEKHM3, CACNA1S, CLDN16, ARHGEF38, HIVEP1, RNASEH1, RIN2, ERBB3, BTN2A2, CDSN, MEP1A, PRKCI, PLCH1, DRC11, PPFIA3, MKS1, TEKT3, ASMT, MICALL1, KRI1, HDHD5, EIF5B, CYP4F8, FARP1, ALCAM, FEM1B, TBC1D16, VXN, THSD7A, MRPS15, ABCG2, ADRA2A, SLC44A4, JAK1, SLC25A1, LSP1, LARGE1, SPMAP2L, JCAD, EED, TSPAN9, STK25, IL17RB, FSTL4, DCSTAMP, TTC3, RSU1, THRA, CDK16, ZNF783, SCARB1, SPMIP5, BCOR, AOAH, TGFBR1, PLXNA4, NCF4, BACE2, KCTD15, GBX2, DDOST, PIM2, UBR3, CAPN11, CAPN8, CAPN2, COL22A1, MRPL34, SORBS2, DPYSL5, PSMD10, OR10R2, GABRR2, FOSL2, HMGCLL1, COL1A1, TMBIM1, TRIM23, SERPINI1, ARHGAP6, RASAL1, LPP, RNFT1, RSPO3, QTRT1, ACTN1, RNF123, NPR3, EIF3E, HHLA2, TAP1, CHRM4, ABI3BP, SOWAHD, IFNW1, CTNNA1, RNPC3, SLC43A2, WAPL, MICAL2, MIMS2, FLOT1, PTRHD1, CLEC5A, NCEH1, CFAP65, AMPD2, ACAA2, SIRPG, TMEM132A, FHOD3, IGF2BP2, PDE10A, MB21D2, KDELR2, LGR6, ATXN7L1, TMEM131L, FER1L6, UGT1A6, SOHLH2, CARD10, DEFB1, CCDC171, CLRN3, RIMS1, PHC2, HIPK2, BTNL9, DUS4L, GLI2, NLGN2, MXD3, PTTG1IP, CBFA2T3, LYST, LITAF, MAPK15, KCNMA1
